Paper: PMC11377721
Source: Rummagene, which extracts columns of genes from supplementary tables. Genes are given as human symbols even where the study used another organism, and not in the table's order.

Column: 41420_2024_2164_MOESM4_ESM.xlsx-Sheet1-The_list_of_genes_with_differential_expression_that_located_on_chromosome_21
Genes (55): ADAMTS1, ATP5PF, ATP5PO, CBS, CLIC6, COL18A1, CXADR, DIP2A, DNAJC28, EVA1C, FAM3B, FTCD, GABPA, GART, GATD3, HEMK2, ICOSLG, IGSF5, ITGB2, KCNE1, KCNJ15, KCNJ6, LCA5L, LOC102723475, LOC102723996, LRRC3, LSS, MRPL39, MX2, NDUFV3, OLIG2, PCNT, PDE9A, PIGP, PRMT2, PSMG1, PWP2, RBM11, RCAN1, RIPK4, RIPPLY3, RSPH1, RUNX1, RWDD2B, S100B, SAMSN1, SH3BGR, SLC37A1, SLC5A3, SMIM11, SPATC1L, TMEM50B, TMPRSS2, TRPM2, USP16

Column: 41420_2024_2164_MOESM4_ESM.xlsx-Sheet1-Unnamed_5
Genes (54): ADAMTS1, ATP5PF, ATP5PO, CBS, CLIC6, COL18A1, CXADR, DIP2A, DNAJC28, EVA1C, FAM3B, FTCD, GABPA, GART, GATD3, HEMK2, ICOSLG, IGSF5, ITGB2, KCNE1, KCNJ15, KCNJ6, LCA5L, LOC102723475, LRRC3, LSS, MRPL39, MX2, NDUFV3, OLIG2, PCNT, PDE9A, PIGP, PRMT2, PSMG1, PWP2, RBM11, RCAN1, RIPK4, RIPPLY3, RSPH1, RUNX1, RWDD2B, S100B, SAMSN1, SH3BGR, SLC37A1, SLC5A3, SMIM11, SPATC1L, TMEM50B, TMPRSS2, TRPM2, USP16

Column: 41420_2024_2164_MOESM5_ESM.xlsx-Sheet1-The_list_of_genes_with_differential_expression_in_METTL3-depleted_AC16_cells
Genes (199): ABHD2, ABI3BP, ACER2, ADAM12, ADAM9, ADIPOR1, ANGPT1, ANKRD46, ARHGAP21, BCL7A, BCL9, BICD2, C1D, C20orf204, C6orf120, CARNMT1, CASP7, CASS4, CBFB, CCN4, CD2AP, CD82, CDK14, CDK19, CEMIP, CFL2, CHST14, CHUK, CLEC14A, CRISPLD2, CXCL12, CXCL8, DDIAS, DENND2A, DENND6A, DNALI1, DOK3, DUSP18, EDN1, ELF1, EMC6, EPM2A, EXPH5, FAABTP, FAM78A, FGF2, FGFR3, FHDC1, FHIP2A, FNBP1, FNDC3B, FOXP4, FZD6, G3BP2, GALNT7, GANAB, GCLM, GINS1, GRB7, HABP4, HMGA2, HNRNPR, HPRT1, IGFBP3, IL11, IL1RAP, INHBA, INHBB, IPMK, KDM2B, KRTAP1-5, KRTAP2-4, LAMC1, LAMP2, LDHB, LEPROT, LHFPL2, LIN28A, LMTK3, LOC128966744, LONRF1, LOX, LRRC58, MAP4K5, MBNL2, MED21, MESD, METAP1, METTL3, MGLL, MSANTD3, MT1F, MTM1, MYCL, NCEH1, NDFIP2, NEK7, NFE2L2, NFE2L3, NGRN, NHSL3, NIP7, NOMO3, NRP1, NUDT15, NUTM2A, OAF, OGFR, OSBPL5, OSMR, PALM3, PCBD1, PCDH18, PDE4D, PDP2, PFKFB2, PLAU, PLPP3, PLPP4, PLSCR4, PRMT6, PRRX1, PSMD2, PSTPIP2, RAB29, RASSF8, RBM24, RBPJ, RFX8, RGS19, ROBO4, RPS6KB1, SACK1D, SAMTOR, SCML1, SCML2, SDC4, SGTB, SH3BGR, SHOC2, SLC35G1, SLC46A3, SLC7A11, SMIM13, SMIM15, SOCS1, SPDL1, STARD3NL, STK4, STX12, TCF7L1, TES, TFAM, TFPI, THBS2, TLR6, TOMM20, TOMM22, TPM4, TTC8, TXNDC5, TXNRD1, UBE2E3, UBE2Q1, UGT8, USP12, VPS4B, WBP4, ZC3H6, ZDHHC16, ZDHHC18, ZNF138, ZNF17, ZNF18, ZNF184, ZNF227, ZNF253, ZNF257, ZNF267, ZNF415, ZNF426, ZNF525, ZNF616, ZNF618, ZNF629, ZNF660, ZNF675, ZNF678, ZNF680, ZNF681, ZNF708, ZNF714, ZNF721, ZNF724, ZNF765, ZNF845, ZNF91, ZNF92, ZW10

Column: 41420_2024_2164_MOESM5_ESM.xlsx-Sheet1-Unnamed_5
Genes (200): ABHD2, ABI3BP, ACER2, ADAM12, ADAM9, ADIPOR1, ANGPT1, ANKRD46, ARHGAP21, BCL7A, BCL9, BICD2, C1D, C20orf204, C6orf120, CARNMT1, CASP7, CASS4, CBFB, CCN4, CD2AP, CD82, CDK14, CDK19, CEMIP, CFL2, CHST14, CHUK, CLEC14A, CRISPLD2, CXCL12, CXCL8, DDIAS, DENND2A, DENND6A, DNALI1, DOK3, DUSP18, EDN1, ELF1, EMC6, EPM2A, EXPH5, FAABTP, FAM78A, FGF2, FGFR3, FHDC1, FHIP2A, FNBP1, FNDC3B, FOXP4, FZD6, G3BP2, GALNT7, GANAB, GCLM, GINS1, GRB7, HABP4, HMGA2, HNRNPR, HPRT1, IGFBP3, IL11, IL1RAP, INHBA, INHBB, IPMK, KDM2B, KRTAP1-5, KRTAP2-4, LAMC1, LAMP2, LDHB, LEPROT, LHFPL2, LIN28A, LMTK3, LONRF1, LOX, LRRC58, MAP4K5, MBNL2, MED21, MESD, METAP1, METTL3, MGLL, MSANTD3, MT1F, MTM1, MYCL, NCEH1, NDFIP2, NEK7, NFE2L2, NFE2L3, NGRN, NHSL3, NIP7, NOMO3, NRP1, NUDT15, NUTM2A, OAF, OGFR, OSBPL5, OSMR, PALM3, PCBD1, PCDH18, PDE4D, PDP2, PFKFB2, PLAU, PLPP3, PLPP4, PLSCR4, PRMT6, PRRX1, PSMD2, PSTPIP2, RAB29, RASSF8, RBM24, RBPJ, RFX8, RGS19, ROBO4, RPS17, RPS6KB1, SACK1D, SAMTOR, SCML1, SCML2, SDC4, SGTB, SH3BGR, SHOC2, SLC35G1, SLC46A3, SLC7A11, SMIM13, SMIM15, SOCS1, SPDL1, STARD3NL, STK4, STX12, TCF7L1, TES, TFAM, TFPI, THBS2, TLR6, TOMM20, TOMM22, TPM4, TTC8, TXNDC5, TXNRD1, UBE2E3, UBE2Q1, UGT8, USP12, VPS4B, WBP4, ZC3H6, ZCCHC3, ZDHHC16, ZDHHC18, ZNF138, ZNF17, ZNF18, ZNF184, ZNF227, ZNF253, ZNF257, ZNF267, ZNF415, ZNF426, ZNF525, ZNF616, ZNF618, ZNF629, ZNF660, ZNF675, ZNF678, ZNF680, ZNF681, ZNF708, ZNF714, ZNF721, ZNF724, ZNF765, ZNF845, ZNF91, ZNF92, ZW10
